Paper: PMC6292693
Source: Rummagene, which extracts columns of genes from supplementary tables. Genes are given as human symbols even where the study used another organism, and not in the table's order.

Column: elife-39981-supp5.xlsx-Supplementary_File_5-Supplementary_File_5_12_week_old_ATXN1-82Q_Tg_inferior_olive_upstream_regulators_predicted_in_IPA
Caption: as the top potential upstream regulators, and no significant enrichment for Irf7 was observed (**Supplementary File 5**)  12 week old ATXN1-82Q Tg inferior olive upstream regulators predicted in IPA
Genes (1111): RBL1, LPAR2, CORT, CGA, CDH13, ELF4, EZR, DGKH, AMER1, MYF5, CSF3R, AGXT, TP53INP1, MSC, FGF8, ERF, PKP2, WNT3, POLDIP3, LPAR5, SCGB3A2, CLCF1, HEY1, PIERCE1, MET, DNMT3A, SIGLEC7, TSC22D3, CXCL16, SETD3, INHA, NFAT5, BDNF, CSF3, MYH1, VEGFA, BOP1, PPM1B, DNMT3L, MTOR, SMAD3, PLK3, PPP2R5B, CABIN1, MAP7, MC2R, OSM, RBP7, THRB, DCC, RNASEL, ERBB2, PRKAA1, CBL, HSPB3, ACE, VTN, RRM2B, CD44, NFKBIA, IL22, DMP1, HPGDS, DUOX2, SNCA, JAK2, MAP2K1, IL17RA, HRAS, CYP19A1, SERPINA4, PHF19, SSRP1, TOPORS, OGA, POU1F1, AMOTL1, HTT, FBN1, PLP1, VDR, WNT5A, TNIP1, FN1, PLAU, WNT3A, IFNAR1, SOCS1, PTGER1, INS, LHX1, AP2A2, KHDRBS2, TXNIP, ZBTB16, ELL, NFATC3, S100A9, CLEC7A, KLF7, CHTOP, COL18A1, SPTAN1, CHEK2, TACC3, SIGLEC9, COL3A1, PMCH, LIPE, MUC4, CDX2, GADD45G, ITGA5, MYOD1, RET, RXRA, SSPN, RHO, XPA, SENP8, ACVR2B, FKBPL, SOX15, HSPB6, PAXIP1, PLAA, PLAG1, SOCS6, SMURF2, TGFBR2, CCL2, CELF1, AP2B1, HOXB1, LEP, CDK5, OTX1, HIC1, ING5, HMX2, RHOH, UIMC1, PLA2G10, HSD11B1, TGFB1, CCL5, ADH1C, HRG, COL1A1, MAPK3, XPC, NELFB, TNRC6A, ANP32A, IL19, SFRP1, FXYD1, CXXC1, CDX1, RHOB, PROC, TSG101, CKAP4, CYP4A11, CPE, EHMT2, TP53BP2, ANXA5, CYP11A1, PMEPA1, TEAD1, F3, CYBB, NR2F1, SHH, TGFB3, SIRT1, TFAP2C, WT1, ZFP57, TP53, UBA3, IL4I1, FGFR3, AR, PPARG, ABL1, ESR1, DDX5, EFNA1, TCIM, UBE2I, ZFHX3, AIRE, HPGD, AHR, RALB, GNL3, IL11, MMUT, HGF, PRKAR2A, ARID4B, CA9, HDAC5, OTX2, AMOT, CSF2, DNASE1L3, PPP1R13L, CYBA, USP11, MRTFB, ADRB3, SFRP5, MAGEA11, SFN, IL1A, HBP1, MOV10L1, CACNA1C, CMA1, XIAP, ERBIN, CAMP, BIRC5, SP1, TSPAN33, F2RL1, KLF10, BAG1, NPM1, FGFR2, IKZF1, ZBTB17, IGF2BP3, ING3, BCL3, IL6, MAP2K3, ACOX1, NET1, EP300, PDGFD, JUNB, PDGFB, NKX2-1, KLK5, AMBN, PLPP3, SOAT1, MECP2, RHOQ, SLU7, NOC2L, NR4A1, ADAM17, BAHD1, LGALS8, ZNF346, HNRNPA2B1, ZNF451, RBL2, TFAP4, SMAD1, SMAD2, NAGLU, COL4A3, CEBPE, IL3, BCAS2, TFF1, NOS3, RNF20, IFI30, PCLAF, CELA2A, PSEN2, WDR82, HOXA9, FOXO4, ELOA, PGRMC1, KDM1A, IRX4, PITX1, HMGB1, PLSCR1, HSPB2, CDH4, ANLN, GALNT6, BUB3, RARA, AGER, CLCA2, PADI4, MECOM, CTBP1, EID2, FAM3B, RHOC, SKI, CREBBP, VCAN, ELAC2, BRD7, ATF3, NR4A3, GHRL, EGFR, PRL, GABBR1, TLR3, ASB4, RYR2, TGFBR1, PYHIN1, RNF144B, CHADL, LPL, TERF2IP, TET2, INPP5K, LRAT, FLOT1, STK11, DDI2, ITGA11, ENG, TNC, N4BP1, LIF, EZH2, SMARCA2, SIX5, PIK3C3, HIF1A, BACE1, PLA2G2E, PITX3, CTSK, NOX4, HMOX1, BMPR1B, SOX10, RAC1, RYK, FGF1, ATF2, CYP1A2, PPP2CA, RBPJ, ESR2, IGF2, CCN2, TCL1A, CEBPA, SPAG6, GRPR, TAF4B, NAB2, TIMP1, YY1, COL5A1, PTCH1, ACSL4, ELK1, EBF4, TCF21, S1PR1, UBR5, MEF2C, CRTAP, LCOR, GLI1, TWIST1, MEN1, LCTL, RANBP2, SATB1, SPP1, DNMT3B, CRY1, CREB1, PRPF19, KRAS, OLFM2, MCRS1, PTGS2, LHX4, SOD1, PSEN1, E2F3, SH3GLB2, EFNA3, F2R, ACTC1, EDN1, RSF1, WNT4, SRCAP, AKT1, PTAFR, RIMS2, BMP4, PRKG1, NASP, HLX, UBE2Q1, FKBP1A, FXYD5, APP, RGS4, NBN, ZBTB7C, CMYA5, PTGES, WWTR1, IRF6, APOE, FBXO32, SKP2, AVPR1B, MMP14, CTH, EGF, SRD5A1, COL6A1, EIF5A, SLC19A1, CALR, PLCE1, ZFPM1, VEGFB, KLF16, KDM5A, CYP1A1, SUPT16H, PRKCQ, FANCA, BMP6, TOPBP1, SERPINA6, TFAP2A, CAV1, SELPLG, CDKN1A, TEAD4, TBX5, IFRD1, TEAD3, CBX7, GNL2, CLU, RORC, FCGR2A, NRIP1, SNAI2, PPP1R13B, PRLH, KLF2, INSIG1, NRAS, BAG6, ALDH3A1, GATA1, GSK3B, ESRRG, BANF1, PLEC, RUNX1, PREB, BUD23, PRKCA, CFTR, TSC22D1, MAP3K1, IKBKB, PER3, TDG, DCN, AGT, DKK1, FOXO3, INSR, MARCKSL1, UBE2E1, NPBWR1, RASSF1, PKD1, YEATS4, MYOC, RARB, RPL11, USP7, ITGB8, EPC1, RB1, KCTD11, KLF4, TRAF3IP2, CRYM, KLF6, THRA, NFATC4, ROCK2, HDAC4, NUAK1, TLR4, AVP, ZNF106, DACH1, PF4, RASSF6, YWHAQ, MEF2B, PPP3CA, TGFB2, CD72, CTCF, HSPA9, IKBKG, FGF19, URI1, DUSP1, PMAIP1, EDNRA, GNA15, IGFBP7, PRKCE, MAP2K5, NRG1, WAC, STK40, EFNA4, USF1, ALDH1A2, BTC, SP100, ACE2, BRCA1, CDT1, LEF1, HOXA10, NPLOC4, SOX4, GAL, IQUB, RYR1, NUCB2, CTF1, CCNI, SLC6A4, ZNF184, CHEK1, FANCC, NOTCH4, ZXDC, VRK2, CBX1, ANGPT1, VPS33B, SMAD4, STRA6, TNFAIP6, NGF, CLDN4, IFNB1, RCAN1, ACTA2, KLF15, NOP58, TRPC1, IGF1R, NPPB, IL10, DDB1, ATP7A, PRLR, ZNF148, GALP, IL7, ACVR1, NFKB2, PRKDC, HAS3, FOS, EIF4G2, B4GALT6, PDE3A, NOG, ZBTB8A, OSCAR, GNL3L, TSPYL2, ENO1, NEUROG1, TPSD1, HES6, DES, INHBA, CXCL12, ANGPT2, IL23A, ERBB3, BDKRB2, TGM2, CBX3, KRT14, HMGA1, PPRC1, DESI2, MYF6, MSX1, BDKRB1, SYNM, PRTN3, USP22, TPPP2, NFE2L2, UNC93B1, EFEMP2, NEUROD1, RELA, PTX3, ADM, RND3, LIMA1, CCN1, CASZ1, EXOC3L1, HPSE, PRC1, PLA2G2A, SEMA7A, FBXW7, MAP2K7, HOXB2, ZFYVE16, NOTCH1, MEF2A, GDF9, WNT1, KMT5B, CCNG1, PDX1, MST1, RPL22, PALLD, MAP2K6, ADRA1B, SCT, JAK1, CHUK, IFNG, ELF3, RTN4R, RBM17, IL1B, PTK2, NPR1, SEMA4D, NOTCH3, SREBF1, GDF2, POU2AF1, DDX3X, IRF1, VGLL4, STAT5A, TSHR, TAB2, CALCA, TEK, GNRHR, HNF4A, NOS2, LPIN1, FLII, TWIST2, ERC1, U2AF2, DNMT1, RAP1A, SMARCA4, AMOTL2, DCAF1, OLA1, SULT1E1, EPAS1, NTRK1, NPY5R, RHOA, TLE5, PTPRS, CEBPB, TBX19, PCBP4, MYOCD, LATS1, DMD, ADIPOQ, ITGB2, AGTR1, PGR, NPC1, PRDM1, PAX8, SLC20A1, ZBTB5, RETN, STAT6, ID1, MYC, NCOR1, TBP, MAPK8, EGR1, GATA2, CDCA2, BACH2, APC, RAD51C, IL17F, NPY2R, KAT7, CD14, WRN, CTNNAL1, SERPINB5, GALR2, ITGA3, STAT5B, PLA2G2F, DDR1, PPP3R1, IL13, TTC5, CDH2, DDX24, LIN9, MLYCD, SSTR2, MRTFA, FSHB, CR1L, BRF1, SPI1, PPARD, IL17A, NPC2, GPER1, ALOX5, HNRNPK, ITIH2, THEM4, MSTN, CCND1, FOXO1, SERPINB7, DIRAS3, TCF12, ZBTB7B, MYOG, TFPI, MTPN, REN, GNAZ, NR1I3, RXRB, TNFRSF1A, ACER3, DUSP6, DYNLL1, CRH, CYP1B1, PPP5C, LGALS3, SYMPK, MLLT3, FSTL3, BCL2A1, USP42, MDM2, RNF34, TOP3A, RPSA, ALB, VHL, FGF13, TYMS, TFDP1, LUC7L3, ATM, MBD5, PTPMT1, CINP, B4GALNT2, PIAS2, FOXP3, ETS2, UPF2, CCNA2, NQO1, ATF4, RAF1, NCF1, G6PD, RASSF5, IGK, INHBB, SNW1, TNFRSF12A, TG, JADE1, HMGCR, HDAC1, BMP7, MMP2, PEBP4, MUCL1, ST3GAL4, VIP, TDO2, PRKACB, BRS3, EEF2K, WASF1, IFNE, PRDX2, N4BP2L2, ECT2, HSPG2, TRIM29, FZD8, PRKCB, SCG5, PYCARD, LPAR1, RBM38, ARID4A, ITGAV, BAX, SPHK1, VIPAS39, CCT5, MEOX2, PTPN11, S100A8, SOX9, GABPA, LMAN1, SLC3A2, DLX2, RORA, ING1, PROP1, NSA2, HES1, TNF, NPPA, UFD1, SCARB1, POLR2A, PLAGL2, ARMC10, DHX8, ZFP36, RSU1, GALNT3, IRF2, CLDN7, GNRH1, CRADD, SRC, JUN, IL18, PROK1, PLAC8, CLTC, GNAQ, PVALB, WDR13, SCGB1A1, EDN2, SUPT5H, EED, UCN2, SST, AKAP13, RACGAP1, FERMT2, NR3C2, CBR1, ADAMTS12, CBX5, KAT5, DLX3, APOBEC1, TNFSF12, MUC2, NME1, PCM1, KNG1, GRIP1, BAMBI, SERP1, TP73, NOX5, MAPK9, ARHGDIB, CCN5, GJA1, RFFL, TFRC, NR1I2, KCNK2, LRP1, GHRH, MAPK1, YAP1, S100A11, SNAI1, BMP2, KAT2B, KDM4D, ERCC1, CSRP3, PTPN6, FBXL12, SF1, GLIS1, GNLY, CREM, MAP3K5, IRF3, ANXA2, LRP6, PAM, TGFA, ERBB4, TARBP2, HNF1B, LAMC1, LETMD1, IL10RA, CALCB, HBEGF, NDST2, HAND2, ETS1, GFI1, UTRN, SAT1, IL17B, MAGED1, FRMD6, PPARA, SOX6, DRD2, PRKAA2, MEF2D, IL18RAP, IL6R, BLM, CALCR, PROX1, STAT3, PLA2G4A, SALL2, CEBPD, NUMB, NCOA1, FOXA2, SPAG9, NFKB1, UHMK1, HMG20A, PIN1, GAST, SOCS3, OSMR, PTGS1, IL2, CDC42, EPO, ACKR3, FGF4, DDX20, IGF1, S1PR2, H2AZ1, PTHLH, ZEB1, NR3C1, HDAC2, MMP1, RAPGEF1, MAPK14, ATG12, PEX2, LHX3, KITLG, WNT16, MEFV, UXT, TNFRSF18, F2, SMAD7, OLR1, PTGFR, CUL4A, BCL2L12, DYRK1B, RPS14, TLR7, ZBTB49, F10, KCNMA1, PARG, SGK1, ACKR2, PKIA, TADA3, CTNNBIP1, GBX2, S100A4, GHR, POU4F1, RCAN2, MELK, MDM4, CITED1, SLCO1B3, BPIFA1, IKZF4, PRKCI, TAB1, AATF, RETNLB, NR1H2, BRCA2, KLF1, ITGB1, SYF2, P2RY1, CA4, PLA2G5, NCOR2, UBE2D1, IL17C, RASSF3, CAT, STAT1, PITPNA, ZBED6, TRH, ABHD5, SMTNL1, POU2F1, TGFB1I1, AGTR2, NUP98, BID, RCHY1, IFI16, RLIM, KLF17, PPP2R2A, EID1, CTNNB1, NFIL3, DYSF, GPR68, MAGEA4, TLR2, BRD2, HDAC3, ANXA1, PRKCD, DDX17, LTK, THBS1, PCSK1, SRF, GATA4, RNF126, IL4, FGF2, DNAJB4, CD40, AKT2, EHMT1, TCP1, ADCYAP1, IL1RN, PTH, CCR2, ETV4, CABLES1, MLX, TLR9, EFNA5, FREM2, NAP1L2, ITIH1, S100P, CGGBP1, SELP, TCF4

Column: elife-39981-supp3.xlsx-Supplementary_File_3-Supplementary_File_3_Upstream_regulators_for_differentially_regulated_12_week_old_Atxn1_154Q_2Q_KI_cerebellum_genes
Caption: transcriptomics dataset revealed Creb1 as one of the top candidates for regulating downstream targets (**Supplementary File 3**)  Upstream regulators for differentially regulated 12 week old Atxn1154Q/2Q KI cerebellum genes
Genes (467): FOXA1, RTN4, RASSF3, DMD, ZMIZ2, BCL3, RRAD, FGFR1, CBX2, RING1, FLOT1, MFSD2A, DDX5, GJA1, HNRNPA2B1, CHRM1, NGF, PRKCH, TBX5, DLG3, STING1, CASR, S100B, SRC, HDAC4, TFPI, SOX1, SNW1, OLIG2, IKBKG, SLC6A4, MYRF, QRFP, TGFB3, FADD, NR3C2, AKAP12, SIAH1, TLR3, HOXB3, EOMES, CNOT7, CHRNA3, MYOG, NEUROG3, LIF, MAP3K12, CD82, NGFR, IRF5, POU4F1, HES1, PPARD, GDF2, GPR17, FOS, HNRNPD, DICER1, IKZF1, H2AX, BACH1, LMO4, DAXX, PSEN1, NUP98, GHR, TFRC, IL1B, FEZF2, SUPT5H, CHGA, RARA, NKX6-1, KCNK9, PTGER4, TEX11, VGF, SST, PRKAA1, DLL1, SOX18, ALPL, LEP, GHRH, MECP2, CDK5, SOX2, PRL, SP2, ZFP57, ATOH7, EWSR1, SUMO3, SOCS1, KLF7, SAV1, GRIN1, ANGPTL4, PRKACA, EP300, ALX3, RETN, HSPG2, IGF1, CDH13, DNMT1, BRD2, JUND, ATOH1, DDX17, ALB, TCF7L2, DNMT3B, TRIM24, IL1RN, HTR4, HES3, BMP2, FGF2, CNR1, MAGED1, WSB1, MMP9, STRA6, YBX3, ELL, MSX2, IFNB1, TH, POU3F1, MEF2C, ARX, SULF1, FOXN1, GSX2, TP53, ST8SIA2, SBDS, TSG101, KLF11, DYNLL1, CHD4, NPY2R, NR4A2, ACVR1C, NFATC2, PTGS2, SUMO2, SLC16A2, NR2E1, AIP, U2AF2, HIC1, S100A9, PRDM5, PCYT1A, MAPK8IP1, PHOX2A, PCSK2, RANBP9, SF3B2, VCAN, EN2, BCL2, MYOC, POU4F3, ATXN7, REST, LEO1, FZD9, IFNA4, BCL11B, NAB2, MAPK7, F2, CPE, PAX2, SOX8, MUCL1, BACE1, SMARCA4, APP, FRMD6, BRMS1, ACHE, TRPC3, BMAL1, SLC6A3, COMMD3-BMI1, MAVS, TREX1, EPCAM, CREM, GJB6, CINP, CGAS, SLC39A4, RET, DRD3, FH, PRPF19, CASZ1, SOAT1, PRKCG, ARID1B, EXOC3L1, UPF2, VSX1, ACVR1, SOX10, ARAF, RXRA, NR2F1, DMP1, ZMPSTE24, HSPA5, MTOR, TAC1, DDX3X, KITLG, EN1, MMP2, TBR1, PLAC8, TWIST1, GDNF, KDM2B, PTF1A, TGFBR2, STAT1, DEAF1, AR, EGR3, TGFB1, KCNJ2, NRXN1, IRF9, ATE1, NPY, ST8SIA4, TRH, EGFR, BAG1, SLC18A2, NONO, KHDRBS2, SUPT16H, CYP51A1, PMCH, TSC2, PAX6, MEIS1, MSI1, PLSCR1, ESRRG, SNCA, ARID4B, SCX, SPTBN2, EPHB2, SATB1, FGF8, CDX2, IHH, FYN, NCOA6, DNAJB4, EGR2, MST1, PPP3CA, KLHL2, TIMP1, SUB1, ASCL1, ADRA1B, FFAR3, FOXA2, NSD2, PDX1, NTF4, GTF2I, DUSP5, FAS, GNRH1, CTNNB1, BDNF, TFAP2C, YWHAB, TLX1, PSEN2, NTF3, SLC18A3, THRA, NANOG, PPP1R1B, PHC2, SIAH2, TNFSF11, AATF, SOD1, PDLIM2, MAP3K3, NFKBIA, DIO2, EPO, ARHGEF1, RASSF1, DLG4, KLF9, DBH, HIVEP2, ADAM10, RDH10, LRP8, PTPRR, ELK1, PLAT, RIGI, PRKAA2, DGCR8, OPRK1, CRYAB, GHRL, EZH2, PCDH11Y, IL6ST, RNASEL, RNASEH2B, INS, CD2AP, RAP1A, ATP7A, RNF187, FHIT, TLX3, HTATIP2, NEUROG1, CTBP2, RARB, CDH2, COMT, KMT2A, RNASEH2A, TLCD3A, OLA1, DNASE2, TGM2, CDX1, RASSF6, TNF, PAX7, SOX6, NEUROD1, CC2D1A, STK11, PGR, NFIB, SULF2, SIX3, BCKDK, ATXN1, ATN1, SREBF2, GCLC, ADCYAP1, MAP2K5, JMJD1C, APOE, JAK1, NR3C1, FEV, ESR1, SP100, KDM1A, ECT2, DNAJC3, HOXB13, HMOX1, GATA4, IRF7, EIF4G2, STK3, EMX2, ESR2, MAOA, ERBB4, HEXIM1, NTRK1, PRNP, CREB1, PARP9, AHR, AXIN1, CCK, KAT7, RAP1GAP, FGFR3, CBX5, CREBBP, TOR1A, ARID4A, FGF1, FOSB, PDE3A, EBF2, MRTFB, MEMO1, DACH1, WNT3A, HNF4A, DRD2, POU5F1, GPER1, NFIX, CACNA1D, P2RY14, BCL2L12, CALCR, STAG1, AREG, NPR1, SOX3, POU4F2, BAMBI, ARMCX3, BAD, GRK2, PTTG1IP, DIO3, ZFHX3, ENPP1, SIRT1, MAP3K5, HCRT, EBF1, RASSF10, NBN, AGTR1, RXRG, PTH, SOX9, TNFRSF11B, CNTF, GCLM, S100A8, ISL1, NMB, NASP, IL6R, HTT, SIX5, EPAS1, CHUK, NTS, ACKR2, IFNG, TERT, DNMT3A, SNCB, GFAP, MYOD1, ZNF217, POLDIP3, SETDB1, ASIP, GMNN, STAT5A

Column: elife-39981-supp2.xlsx-Supplementary_File_2-Supplementary_File_2_5_week_old_Atxn1_154Q_2Q_KI_inferior_olive_IPA_predicted_upstream_regulators
Caption: inferior olive differentially regulated gene list. Candidate upstream regulators were also identified using IPA (**Supplementary File 2**)  5 week old Atxn1154Q/2Q KI inferior olive IPA predicted upstream regulators
Genes (469): BAMBI, ADORA2A, SLC6A4, FZD8, EGR2, ZKSCAN3, SUB1, ITIH5, CDKN1A, OTX1, SRC, MAPK8, MYOCD, IKBKB, SFRP1, IFNG, SEMA7A, BDNF, EAF2, TBX19, STAR, BMP7, S100A9, INHA, DYSF, HTR2C, IGF1R, ADCYAP1, FBXW7, FREM2, CYP11A1, MAP2K1, EWSR1, PPP2R2A, HNRNPA2B1, EBI3, CLCF1, MIF, RYK, PHIP, DNM1, PHF19, SERP1, SKI, PITX3, WNT11, LHX1, SRD5A1, SERPINH1, GPX1, SOX15, OLR1, CARTPT, NGF, NUDT2, SLC20A1, RARA, ACTC1, CYP1A1, LMNA, STAT1, MYOD1, IRF7, GLIPR2, MYL11, TRIM41, LPXN, CEBPB, SOD1, CSF3, CACNA1C, ATG12, EFNA1, SERPINA6, POMC, PPP2R5B, MAPK1, ESR1, HDGF, CAPNS1, DES, NOTCH2, EFEMP2, INPP5K, CCN5, TSHR, RAD51C, HDAC6, RELA, MC2R, FOS, SMAD3, POU4F2, TGFBR2, SMAD7, WRN, HIF1A, FOXA1, KLF4, DNAJC3, IKZF4, OSM, TRIM24, ST3GAL4, KIF1B, CDH4, ZNF384, GDF2, DBP, TGFB1, RNASEH2A, SPARC, CR1L, PROC, SIRT1, AGT, GCK, SH3TC2, BRD4, EIF4G2, CLDN7, CDH2, NR1H2, IRF3, KCTD11, DIO3, C1QL1, USP22, RHOA, HNF1B, RXFP1, ISG15, BAG6, DDX4, WNT9B, PPP1R13L, GATA4, CLDN4, BRCA1, LATS1, RSPO2, WNT3A, MED13, LIMA1, HMOX1, HOXB1, EIF2AK2, IRF5, JUN, HMGA1, EDN1, GAPDH, IL11, NR5A1, IGFBP5, SMPD1, ZNF106, LEP, SPRED2, LAMC1, TFF2, AVP, PHLPP2, GNRH2, ZFYVE9, EPO, PTK2, ESRRG, RCE1, NACA, SKP2, CCN2, HAND2, IFNA2, FLII, TEAD1, PDGFRA, PRKACA, PSMC4, TP53, PPARD, HRAS, NFKB1, AHNAK, HMX2, EFNA3, EOMES, CORT, LHX4, FGFR2, SMARCB1, H4C2, IAPP, SMAD1, OTUD7B, TRAM2, LIF, NPY5R, RFX5, HOXA10, SPRED1, SST, HOXB2, MYOC, CNTF, CRHR2, ISL1, NPY2R, NR4A1, CAV1, MEF2C, CTF1, CRTC3, APP, DDX25, DKK1, MYCBP, CRHBP, IL6, CDK4, ARX, CPE, ARID5B, TRIM72, NCOR2, TBX5, IL10, NHLH2, PTH1R, DDR2, KRAS, WNT1, STK16, RFXAP, SCG5, PSMA2, ZNF24, ERBB3, MBD5, PITX1, STRA6, TNF, AZIN1, ITGB1, PCSK2, HSF1, GLI1, TG, NR4A3, PIK3C3, PSMD6, PGR, GSX2, KLF9, NOTCH1, GDF5, ENTPD5, RBP7, GALP, VDR, MTPN, SF1, TRHR, SMARCA4, LHX3, REST, LEPR, NEUROG1, POU5F2, CPXM1, MYH11, GTF2H4, HBEGF, WASF1, PSMC5, CYP4A11, MMP13, STING1, PTPRC, GNRH1, NUCB2, ALB, NPR1, JAG1, SSTR2, GNA15, CDX1, PRKG1, RYR2, PLAGL2, AIF1, GHRH, PMP22, TOR1A, PKN1, PRL, CNOT7, CCND1, SNAI1, ITGA11, ENG, FEZF2, MYOG, ITGA5, DDR1, MRPS18B, IFNL1, MYCN, EFNA4, KLF2, NKX2-3, LOXL1, CXXC5, VCAN, ESR2, FAM20C, SETDB1, RIMS2, CTBP1, KDM1A, EGR1, STAT3, EAF1, TDG, NPY, SOAT1, ERCC1, HMG20A, DRD2, CIITA, CA9, IL1B, POU4F1, GTF2B, HSF2, BIRC5, HSD11B2, IGF1, KDM5B, AKIRIN2, CTNNB1, TGFB3, CITED1, TERF2IP, WNT5B, SIM1, CEBPA, DDX20, ARHGEF12, HEY2, KRT14, MBP, IFNAR2, ACKR2, SFN, GPR17, IGF2BP1, PTH, ITGA2, CDX2, ZFP57, RETNLB, SRF, GHR, ESRRA, HTT, MLX, TBP, LMAN1, HR, FGF2, CLDN3, WNT5A, ERCC3, BMP4, CRYM, MAP7, OTX2, HLX, LCTL, PLEC, B4GALT1, PURB, BACE1, TWIST1, NPBWR1, YAP1, GPX6, SP3, PMCH, ACTG1, SYMPK, UTP3, MDK, ASB4, KCNMA1, EGFR, LBP, RARB, KAT2B, PRKACB, FAS, GBX2, SP1, BRS3, FOLR1, JAK2, OTP, EP300, SUMO2, LMX1B, S100A8, LRP6, UXT, AHR, ABCB4, BAHD1, EFNA5, COLGALT1, CASP1, S100P, SATB1, ITGA6, MCHR1, AVPR1B, CTSB, TSC2, PCSK1, BMP2, SUMO3, ATP7A, IGF2BP3, TRH, GNAZ, NCOA1, AKT1, GREM1, HIC1, GFUS, SUCO, PRDM8, NFKBIA, OMP, IL1RN, LPAR5, RXRA, IL6R, CREB5, SHH, NCOR1, CMA1, IL22, THRB, SIX5, HNF1A, TAF10, STAT5B, MAPK6, SNAI2, TAF5, CSRP3, SNCA, NKX3-1, BMP5, CTSS, SOX2, MAVS, ZFHX3, IL10RA

Column: elife-39981-fig2-data3.xlsx-Figure_2_-_source_data_3-Figure_2_-_source_data_3_Upstream_regulators_for_differentially_regulated_12_week_old_Atxn1_154Q_2Q_KI_inferior_olive_genes
Caption: the transcriptional regulator with the highest enrichment of downstream targets (Figure 2—figure supplement 2B; **Figure 2—source data 3**)  Upstream regulators for differentially regulated 12 week old Atxn1154Q/2Q KI inferior olive genes
Genes (483): NUCB2, ZBP1, ATOH1, DGCR8, HSP90AA1, PARP1, FOXP3, SFN, IFNA16, LIMA1, SP1, SRC, GJA3, CREB1, SPRY1, FADD, PIK3R1, FZD9, POU4F2, IFI30, TSC2, MAP3K7, IL1RN, SCARA3, FCER1G, IFNA21, SIRT1, PROC, TLR3, MED4, JMY, CCN5, RNASEH2B, SOX6, KITLG, AR, SNCA, CARTPT, GC, DGKE, YARS1, CNTFR, IFNAR2, HNF1B, BTK, GDNF, CEBPA, TRIM24, RPSA, APP, FEV, RYR2, OTP, DIO3, POU4F1, LEP, CD40LG, ESR2, HOXA1, HOXB2, ZBTB16, PPP4C, ZFHX3, TLR7, CRHR2, CLK1, MUC4, IL27, BDNF, KRAS, GDF2, TGM2, PURB, SELP, IKBKG, ITIH2, SUMO2, GAPDH, PLOD1, SASH1, PPP1R13L, NFATC2, POU2AF1, IFNA6, CSRP3, IFNA2, VCAN, USF2, NPFF, EBF2, EIF2AK2, STK16, SHOX2, IFNA8, SOX3, TREX1, MXD4, MYOC, KLF4, PAPPA, IPO9, STAT4, BSCL2, SUB1, CMA1, CLDN4, JUND, NFKB1, GJA1, SOX10, ATN1, CGAS, S100P, MECP2, PHOX2B, COLEC12, CBFA2T3, IL2, IRF8, TLR4, ISG15, APC, PRKCA, RIGI, FGFR2, SCARA5, USP18, POU5F2, ASCL1, NEUROG3, STING1, NPY, IL10RA, ISL1, REN, IFNA5, YBX3, S100A8, OSM, PTK2, LMNA, SPRY2, GMNN, DTNA, DTNB, ALX3, PRL, TLX1, CTNNB1, PTGER4, KDM6B, CMIP, MYOD1, KRT14, RNASEL, ZEB1, IFNE, RARB, GHRL, PDX1, EGFR, DES, RARA, OTX2, IRF4, NSD2, COL18A1, MAPK1, SLC6A2, H2AZ1, DDX1, ENTPD5, SATB1, IRF5, HAND2, TGFB1, TNF, KDM5B, ZNF217, NFKBIA, KPNA1, RBM39, BAK1, NR1H2, IFNA4, CLK4, PTH, SMARCB1, PHF5A, THRA, CDX2, KCNK9, OGA, GATA4, PAX4, NOS2, HMGA1, CTBP1, ADORA2A, PDLIM2, USF1, TOX, EBI3, PLEC, TGFBR2, HLA-B, HOXA2, TNFSF10, SCT, SIM1, CNOT7, MTOR, TLR9, GPX6, NAB2, MAPK9, H4C14, IRF1, PHF19, HIC1, F2RL1, FAAH, JUN, IL13, IFI16, SRD5A1, SOX2, JAK1, MPO, MSC, RNF112, EFNA1, CREB3L4, TRIM41, GCGR, FLII, MAP7, AGTRAP, MED24, TMOD1, SPRED1, TRIM63, IL12RB1, TRPV5, TAB1, PLK2, MUC1, PIK3R2, ID1, SLC9A3, KLF2, MKNK2, LHX1, TWSG1, GNRH1, ADAMTS12, ZNF613, SIX5, IFNL1, ARHGAP21, IL4, RBP7, CNTF, CYP11A1, NTF3, LMAN1, PLK4, WNT3A, MAPKAP1, GBX2, STK11, IFNA10, PAF1, MEMO1, HOXA10, PRDM1, IL1A, TCF7L2, DOCK8, TNK1, PARP14, CELA1, SOCS3, IFNAR1, DDX4, LIPE, TWIST1, CTF1, JAK2, CRHR1, NOTCH1, SSRP1, CIITA, ERAP1, SOST, PRKACA, PRKAA1, IFNB1, CDX1, EP300, TET2, PTPN22, CHUK, CEBPB, SYVN1, UBE2L6, S100A9, NKX3-1, HNF4A, SAMSN1, BMP15, IFNL4, CYP4A11, NPR1, FGF2, DMD, IFNK, GTF3A, IRF3, AP1M1, SPRED2, SPINT1, BRCA1, RELB, REL, CRHBP, PRKAR1A, IFNL3, PIM1, HNRNPA2B1, SOX1, TCF4, CPE, TP63, DHX9, TOR1A, TRIM21, VDR, ESR1, PHF6, SMARCA4, IKBKE, P2RY14, SLC19A1, CLDN6, IFIH1, ACVR2A, BCL11B, GLIS3, MAVS, USP13, SCTR, OXT, ORMDL3, IRF7, ACE, PARP9, GSX2, EIF4B, GJB2, TLX3, MAL, IFNA7, DICER1, CCL7, ENPP2, TAPBP, PGR, RNASEH2A, IFNA14, PLAU, NAP1L1, MYC, TAF4, ANGPTL4, HSD11B1, SBDS, BMP2, ADCYAP1, CLDN7, LPAR5, FABP5, RELA, TENM1, TAP1, LCTL, PHOX2A, SLC16A2, MYD88, IRF9, PPP3CA, PAX6, NCOA4, ARX, GNA15, CDH11, NCOA2, KCNJ6, NR3C1, HTT, MSR1, IFNG, KHDRBS2, IL6R, DUSP5, STAT6, CSF2, SUPT16H, AGT, TCF3, SMAD5, ANXA5, BAX, UHMK1, NKX6-1, DNAJC3, NLRC5, PAM, WNT5A, IKZF3, NR1H3, IFNLR1, C1QL1, IKBKB, BMP7, LTBR, ARNT2, NKX2-3, IRF2, SETDB1, PRKAA2, KDM1A, RET, STAT1, HLX, OMP, TCF12, ACKR2, YY1, FFAR3, DBP, IGF1, UXT, RAD51C, SLC15A4, IL21, STAT3, RFXANK, PHF2, IL6, DNAJB4, SYMPK, NR3C2, IL1B, BCOR, CREB5, POLDIP3, CUZD1, STAT2, PROCR, RFXAP, PCSK2, SOCS1, MXD3, FOS, RPS6KA1, TICAM1, HABP2, SUMO3, PTH1R, IL17D, TBK1, MLST8, SLCO1C1, FOXA2, MCHR1, DNASE2, PFKP, CHI3L1, CREBBP, GRHL2, UBA7, REST
